Source: Rummagene, which extracts columns of genes from supplementary tables. Genes are given as human symbols even where the study used another organism, and not in the table's order.

Genes (6): ARHGEF6 AFF2 OPHN1 AGTR2 ARX FMR1
Column: 1471-2164-9-65.nxml--Locus_symbol
Caption: We found that RSK2, TSPAN7, SREB**3**  Tammar wallaby localisation and expression data compared to human. Ad: adrenal medulla, B: brain, H: heart, K: kidney, Ov: ovary, Pl: placenta, Sk: skeletal muscle, Sp: spleen, Te: testisRSK2ARXTSPAN7SREB3JARID1COPHN1RSK4AGTR2ARHGEF6FMR1FMR2

Genes (11): TSPAN7 AFF2 FMR1 KDM5C RPS6KA3 RPS6KA6 AGTR2 ARHGEF6 GPR173 OPHN1 ARX
Column: 1471-2164-9-65.nxml--Gene

Paper: PMC2276207
